Paper: PMC13334627
Source: Rummagene, which extracts columns of genes from supplementary tables. Genes are given as human symbols even where the study used another organism, and not in the table's order.

Column: ADVS-13-e24036-s001.docx-2-Gene; ADVS-9999-e24036-s001.docx-2-Gene
Genes (13): CD24 CD44 CDH1 CDH2 DTX3L GAPDH NANOG POU5F1 PROM1 SNAI1 SOX2 THY1 VIM
